Paper: PMC9387027
Source: Rummagene, which extracts columns of genes from supplementary tables. Genes are given as human symbols even where the study used another organism, and not in the table's order.

Column: 13045_2022_Article_1328.nxml--Target_antigens
Caption: hematological malignancies and solid tumors in preclinical studies and clinical studies [217, 218] (Table **4**)  Characteristics and anti-tumor effects of CAR macrophageCD19 and CD22CD19HER2CCR7ALKCD5
Genes (5): CCR7, CD19, ALK, ERBB2, CD5
